Paper: PMC3595020
Source: Rummagene, which extracts columns of genes from supplementary tables. Genes are given as human symbols even where the study used another organism, and not in the table's order.

Column: v1.xml-Table_1-Blacks
Genes (8): PPARGC1A, AGT, ACE, ATP1A2, HIF1A, ACTN3, TTN, NOS3

Column: v1.xml-Table_4-Blacks
Genes (6): ATP1A2, ADRB1, TTN, GNB3, PPARGC1A, EDN1
